Paper: PMC6952983
Gene lists read by software from the paper's tables and supplementary files (Rummagene). Names were converted to human gene symbols, whatever the organism studied; row order is not kept.

Column: cells-08-01627.nxml--Yeast
Genes (6): BECN1, PIK3C3, RB1CC1, ATG14, PIK3R4, ATG13
